Paper: PMC10985985
Source: Rummagene, which extracts columns of genes from supplementary tables. Genes are given as human symbols even where the study used another organism, and not in the table's order.

Column: 13046_2024_3017_MOESM1_ESM.xlsx-Table_S2-Table_S2_The_primer_sequence_used_in_this_study
Genes (28): APC ATM BARD1 BRCA1 BRCA2 BRIP1 C11orf65 CD24 CD274 CD38 CD96 CDH1 CDKN2A CHEK2 CSH1 EGFR GAPDH KRAS MLH1 MSH2 MSH6 OAS1 PALB2 PIK3CA POLE PTEN TGFB1 TP53

Column: 13046_2024_3017_MOESM1_ESM.xlsx-Table_S5-Table_S5_Top20_genes_most_associated_with_bladder_cancer_in_the_GeneCards_database
Genes (20): APC ATM BARD1 BRCA1 BRCA2 BRIP1 C11orf65 CDH1 CDKN2A CHEK2 EGFR KRAS MLH1 MSH2 MSH6 PALB2 PIK3CA POLE PTEN TP53

Column: 13046_2024_3017_MOESM1_ESM.xlsx-Table_S9-Table_S9_The_coefficients_of_the_genes_in_the_LASSO_regression_model
Genes (10): ACP5 CD96 CSH1 HLA-DMB IL10 MYC NR1D1 OAS1 PRKAR1A TSC22D3

Column: 13046_2024_3017_MOESM1_ESM.xlsx-Table_S18-Table_S18_The_predictive_ability_of_BREGRS_to_the_mutational_statuses_of_the_Top_20_genes_with_the_highest_mutation_frequency
Genes (20): ARID1A ATM EP300 FAT4 FGFR3 FLG HMCN1 KDM6A KMT2C KMT2D MACF1 MUC16 OBSCN PIK3CA RB1 RYR2 STAG2 SYNE1 TP53 TTN

Column: 13046_2024_3017_MOESM1_ESM.xlsx-Table_S19-Table_S19_The_genes_with_different_CNV_frequency_between_the_low-_and_high-BREGRS_cases
Genes (64): ACAP1 ACTR10 AMMECR1L ARID4A ARMH4 CCNL1 CD68 CD93 CHRNB1 CLDN20 CLDN7 CLEC10A EIF4A1 EIF5A FGF11 GFM1 GPR17 GPS2 HS6ST1 IQCJ KCTD11 LIAS LXN MFSD1 MLF1 MYO7B NEURL4 NLGN2 PLSCR3 POLR2D PROC PSMA3 PTX3 RFC1 RPL9 RSRC1 SAP130 SENP3 SHOX2 SLC2A4 SNRPB2 SPEM1 SPEM2 TFB1M THBD TIAM2 TIMM9 TMEM102 TMEM256 TMEM95 TNFSF12 TNFSF12-TNFSF13 TNFSF13 TNK1 TOMM20L TULP4 UBE2K UGDH UGGT1 VEPH1 WDR19 WDR33 YBX2 ZBTB4
